Paper: PMC11618491
Gene lists read by software from the paper's tables and supplementary files (Rummagene). Names were converted to human gene symbols, whatever the organism studied; row order is not kept.

Column: NAN-50-e13016.nxml-TABLE_1-T121_vs_T121_SV40
Genes (21): RIGI, OAS1, MX2, EPSTI1, BST2, HERC6, IFIH1, ISG15, RTP4, DDX60, CMPK2, IFI27, IFI44L, MX1, IFI6, SAMD9L, SHFL, RSAD2, HERC5, PARP12, DDX60L

Column: NAN-50-e13016.nxml-TABLE_1-Unnamed_4
Genes (24): ISG15, IFIH1, COL1A2, COL3A1, IFI27, HERC5, PLSCR1, SAMD9, PARP12, IFI6, DDX60L, HERC6, IFI44L, IFI44, BST2, MX1, COL6A3, XAF1, DDX60, CMPK2, RSAD2, RIGI, OASL, TGFBI

Column: NAN-50-e13016-s002.pdf-0-genes
Genes (36): BIRC3, IFI44, HERC5, XAF1, DDX60L, IFI27, PLSCR1, PARP14, IFI6, SLC15A3, HERC6, RTP4, RIGI, PARP9, SHFL, IFI35, DHX58, ISG15, MLKL, DDX60, SAMD9, RSAD2, TRANK1, PARP12, SAMD9L, BST2, GBP1, OAS1, MX2, PLA2G2A, EPSTI1, OASL, MX1, IFI44L, CMPK2, IFIH1

Column: NAN-50-e13016-s002.pdf-1-GFAP
Genes (43): IFI16, APOL6, C3, STAT1, ETV7, DTX3L, COL6A3, CTSS, APOBEC3G, USP18, TLR3, ISG20, TNFAIP3, IRF7, SP110, HLA-F, IFITM2, SAMHD1, APOL1, APOL3, NMI, CASP1, SMTNL1, CIITA, HLA-B, LIF, COL1A2, PSMB9, SLFN5, UCN2, ICAM1, UBA7, TGFBI, C4B, BATF2, PLEKHS1, IER3, CHI3L1, SP100, PTGS1, NLRC5, HELZ2, FST

Column: NAN-50-e13016-s002.pdf-2-ATP10A
Genes (14): TRIM14, HLA-E, TGFBR2, PLAAT4, SPOCD1, C1R, UACA, SOCS3, AGT, EIF2AK2, PARP10, C4A, GPR139, RNF213
